Paper: PMC6823594 (part 3 of 3)
Gene lists read by software from the paper's tables and supplementary files (Rummagene). Names were converted to human gene symbols, whatever the organism studied; row order is not kept.

Column: Table_7.xlsx-Analysis_Ready_Molecules-Unnamed_1
Caption: activation z-score of -4 (p-value 1.95 E-15), indicating inhibition, whereas in C57BL6 overrepresented data (**Supplementary Table S7**)  Click here for additional data file
Genes (885): AADAT, AARS2, AASS, ABAT, ABCB10, ABCB6, ABCB7, ABCB8, ABCF1, ABHD11, ACAA2, ACAD8, ACAD9, ACADL, ACADM, ACADS, ACADSB, ACADVL, ACAT1, ACAT2, ACBD5, ACO2, ACOT13, ACOT9, ACP2, ACP6, ACSF2, ACSF3, ACSM1, ACSM3, ACSM5, ACSS3, ACTA2, ACTB, ACTN4, ACTR2, ACTR3, ADCK5, ADHFE1, ADPGK, AFG3L2, AGA, AGMAT, AGMO, AGXT2, AHCYL1, AIFM1, AK2, AK3, AK4, AKR1A1, AKR1E2, AKR7A2, ALAD, ALB, ALDH1B1, ALDH1L1, ALDH2, ALDH4A1, ALDH5A1, ALDH6A1, ALDH7A1, ALDH8A1, ALDH9A1, ALDOA, ALG2, AMBP, ANKFY1, ANXA2, ANXA4, ANXA6, APOB, APOE, APOM, APOO, APOOL, AQP8, AQP9, ARF6, ARL8A, ARL8B, ARMC1, ARPC1B, ARPC2, ARPC3, ARPC4, ARPC5, ARPC5L, ARSA, ARSB, ARSK, ASAH1, ASAH2, ASGR2, ATAD3A, ATP11C, ATP13A1, ATP1A1, ATP1B1, ATP5F1A, ATP5F1B, ATP5F1C, ATP5F1D, ATP5MG, ATP5MJ, ATP5MK, ATP5PB, ATP5PD, ATP5PF, ATP5PO, ATP6V0C, ATP6V0D1, ATPAF2, AUH, BAK1, BBOX1, BCKDHA, BCKDHB, BCKDK, BCS1L, BDH1, BKGD, BNIP3, BPIFA3, BPNT1, BSG, BTD, C1QB, C1QBP, C2CD2, C2orf72, C8G, C8orf82, CA14, CA3, CA5A, CAD, CAND1, CAP1, CAPZA2, CAPZB, CASK, CBR1, CBR4, CCDC51, CCNY, CCT8, CD1D, CD36, CD81, CD82, CDC42BPB, CDC50A, CDH2, CEL, CELA1, CELA2A, CELA3B, CELSR3, CEP290, CES1, CFB, CFL1, CFL2, CHCHD2, CHCHD3, CHDH, CIT, CLIC4, CLN5, CLPB, CLPP, CLPX, CLU, CLYBL, CMPK1, CNP, CNPY3, COA3, COA7, COBLL1, COMT, COMTD1, COQ3, COQ5, COQ6, COQ7, COQ8A, COQ9, COX20, COX4I1, COX5A, COX6A1, COX6B1, COX7A2, COX7A2L, COX7B, COXFA4, CP, CPA1, CPOX, CPQ, CPS1, CPT2, CR1L, CREG1, CRYGN, CS, CSAD, CSTB, CTBS, CTNNA1, CTNNA2, CTNNB1, CTNND1, CTRB2, CTSA, CTSB, CTSC, CTSD, CTSF, CTSH, CTSO, CTSS, CTSV, CTSZ, CTTN, CWC22, CYC1, CYCS, CYFIP1, CYP27A1, CYP2W1, CYP3A5, CYP4F2, CYP51A1, DAP3, DARS2, DBI, DBT, DDAH1, DDT, DECR1, DERL2, DGLUCY, DGUOK, DHDH, DHODH, DHTKD1, DLAT, DLD, DLG1, DLST, DMAC2L, DMD, DMGDH, DNAJA3, DNAJC11, DNAJC19, DNAJC5, DNASE2, DPP4, DPP7, DRC3, DSG2, DSTN, DUSP3, EARS2, EBPL, ECHDC2, ECHDC3, ECHS1, ECI1, ECSIT, EFR3A, EGFR, ENDOG, ENPEP, ENPP1, ENPP4, ENTPD5, EPB41, EPB41L5, EPDR1, EPHB6, EPS8L2, ERO1B, ERP29, ERP44, ESRRB, ETFA, ETFB, ETFDH, ETFRF1, ETHE1, FABP1, FABP5, FAHD1, FAHD2B, FAM162A, FAM234A, FARP1, FARP2, FARS2, FASN, FASTKD4, FDPS, FDX1, FDXR, FECH, FERMT2, FETUB, FH, FHIT, FLNB, FLOT1, FLOT2, FN1, FRRS1, FTCD, FTH1, FTL, FUCA1, FXN, FXYD1, GAA, GADD45GIP1, GAK, GALC, GALK1, GALNS, GAPDH, GAS2, GATM, GBA1, GCAT, GCDH, GCSH, GFER, GFM1, GFM2, GGH, GLA, GLB1, GLB1L, GLMP, GLO1, GLOD4, GLRX5, GLUD1, GLYAT, GLYCTK, GM2A, GNA11, GNAI2, GNAI3, GNAO1, GNAS, GNG12, GNG5, GNS, GOT2, GPD2, GPLD1, GPT2, GPX1, GPX3, GRB2, GRHPR, GRPEL1, GRSF1, GSR, GSTP1, GUF1, GUSB, H6PD, HADH, HADHA, HADHB, HARS2, HAX1, HDHD2, HDHD3, HDHD5, HEXA, HEXB, HGSNAT, HIBADH, HIBCH, HIGD1A, HINT2, HMBS, HMGCL, HMGCS2, HMOX2, HOGA1, HP, HRAS, HSD17B10, HSD17B11, HSD17B8, HSP90AB1, HSPA1L, HSPA2, HSPA4, HSPA5, HSPA9, HSPD1, HSPE1, HTRA2, HYAL1, HYOU1, IARS2, IBA57, IDH2, IDH3A, IDH3G, IDI1, IDS, IDUA, IFITM3, IMMT, INMT, INSR, IQCF5, IQGAP1, IQGAP2, ISOC2, ITGA1, ITGAV, ITGB1, ITIH4, IVD, JUP, KARS1, KIF13A, KYAT3, L2HGDH, LACTB, LAMP1, LAMP2, LAP3, LARS2, LASP1, LDHD, LEO1, LETM1, LGALS3BP, LGMN, LIMA1, LIN7C, LIPA, LIPT1, LONP1, LRPAP1, LRPPRC, LSR, LYN, LYPLAL1, LYRM4, LYZ, MAIP1, MAN2B1, MAN2B2, MANBA, MANF, MAP2K2, MCAT, MCCC1, MCCC2, MCEE, MCU, MDH2, MECR, METTL8, MFN1, MICOS10, MICOS13, MIMS1, MIPEP, MIX23, MMAA, MMAB, MMGT1, MMUT, MNMIP1, MPC1, MPST, MRPL11, MRPL12, MRPL13, MRPL15, MRPL21, MRPL22, MRPL23, MRPL28, MRPL3, MRPL37, MRPL38, MRPL4, MRPL40, MRPL43, MRPL44, MRPL46, MRPL48, MRPL49, MRPL53, MRPL54, MRPL55, MRPL58, MRPS11, MRPS16, MRPS17, MRPS18A, MRPS2, MRPS22, MRPS23, MRPS25, MRPS26, MRPS27, MRPS28, MRPS30, MRPS33, MRPS34, MRPS5, MRPS6, MRPS7, MRPS9, MT-CO2, MT-CO3, MT-ND4, MT-ND5, MTCH2, MTFP1, MTIF2, MTX1, MYH9, MYL6, MYO16, MYO1B, MYO1C, MYO3B, NADK2, NAGA, NAGS, NAPSA, NARS2, NAXE, NCKAP1, NCOA1, NCSTN, NDUFA1, NDUFA10, NDUFA11, NDUFA12, NDUFA13, NDUFA2, NDUFA3, NDUFA5, NDUFA6, NDUFA8, NDUFA9, NDUFAF1, NDUFAF2, NDUFAF3, NDUFAF4, NDUFAF6, NDUFB10, NDUFB11, NDUFB3, NDUFB4, NDUFB5, NDUFB6, NDUFB7, NDUFB8, NDUFC2, NDUFS1, NDUFS2, NDUFS3, NDUFS4, NDUFS6, NDUFS7, NDUFV1, NDUFV2, NEU1, NFS1, NFU1, NHLRC3, NIPSNAP1, NIPSNAP2, NIPSNAP3A, NIT1, NIT2, NLRX1, NME2, NPC1, NPC2, NUBPL, NUDT21, NUDT7, NUFIP1, OAT, OCIAD2, OGDH, OPA1, OPA3, OTC, OXA1L, OXNAD1, OXSM, P2RX4, PACSIN2, PACSIN3, PAFAH1B1, PAM16, PARK7, PARVA, PBLD, PC, PCBD1, PCBD2, PCCA, PCCB, PDHA1, PDHB, PDIA6, PDK1, PDK2, PDZK1, PEF1, PF4, PGAM5, PGGHG, PGK1, PGM1, PHB1, PHB2, PI4K2A, PICALM, PIGR, PISD, PITHD1, PITPNB, PITRM1, PLA2G12B, PLA2G15, PLBD1, PLBD2, PLD3, PLD4, PLIN3, PLPBP, PLSCR1, PLXNB2, PMPCA, PMPCB, PNKD, PNPO, PNPT1, POLDIP2, PPA2, PPM1K, PPOX, PPT1, PPT2, PRCP, PRDX3, PRODH2, PRORP, PRSS2, PSAP, PSEN1, PSMA6, PSMA7, PSMB1, PSMB2, PSME1, PSME2, PTCD3, PTGES2, PTPMT1, PTPN6, PTPRS, PTTG1IP, QDPR, QRSL1, RAB8A, RAC1, RAP1B, RAP2B, RARS2, RASA4, RBP4, RDH13, RDX, RETSAT, REXO2, RHOG, RILP, RMDN1, RMDN2, RMDN3, RMND1, RNASET2, RNH1, RP2, RPS11, RPS14, RPUSD3, RSU1, RTN1, RTN4IP1, RTRAF, SAMM50, SARDH, SARS2, SCARB1, SCARB2, SCLT1, SCO1, SCO2, SCPEP1, SCYL2, SDHA, SDHB, SDHD, SEC22B, SEC31B, SELENBP1, SELENOW, SEPTIN10, SEPTIN11, SEPTIN7, SERPINA1, SERPINF1, SERPINF2, SERPINH1, SFXN1, SFXN3, SGPP1, SHMT2, SIAE, SIRT3, SIRT5, SKP2, SLC10A1, SLC12A7, SLC16A1, SLC16A2, SLC17A2, SLC22A1, SLC25A10, SLC25A12, SLC25A13, SLC25A16, SLC25A20, SLC25A21, SLC25A22, SLC25A23, SLC25A3, SLC25A35, SLC25A4, SLC25A42, SLC25A45, SLC26A1, SLC26A11, SLC27A4, SLC2A2, SLC35E3, SLC38A4, SLC39A14, SLC47A1, SLC4A1, SLC6A12, SLC8A2, SLCO1B3, SLCO2B1, SLIRP, SMPD1, SMPDL3A, SNAP23, SNAP29, SNAP47, SNTB1, SNTB2, SOAT2, SOD1, SOD2, SORD, SPG7, SPNS1, SPR, SPTBN1, SQOR, SRSF6, SRSF7, SSBP1, STEAP4, STK26, STOM, STOML2, STT3B, STX17, STX4, STX7, STX8, STXBP3, SUCLA2, SUCLG1, SUCLG2, SUGCT, SUOX, SUPV3L1, SURF1, SYNE2, SYNE3, SYNJ2, TACO1, TAGLN2, TARS1, TEFM, TF, TFAM, TFR2, TGM1, TIMCC, TIMM10B, TIMM13, TIMM17B, TIMM22, TIMM23, TIMM29, TIMM44, TIMM50, TIMM8A, TIMM8B, TIMM9, TLN1, TMEM106B, TMEM126A, TMEM160, TMEM256, TMLHE, TOMM20, TOMM22, TOMM40, TOMM70, TOR1AIP2, TPP1, TRA2B, TRAP1, TRIM14, TRIM23, TSFM, TSPAN9, TST, TTC22, TTR, TUFM, TWF1, TXNRD2, UGGT1, UQCC4, UQCR10, UQCR11, UQCRB, UQCRC1, UQCRFS1, UQCRHL, UQCRQ, UROD, VARS2, VDAC1, VDAC2, VDAC3, VNN1, WASF2, WDR1, YARS2, YME1L1, YWHAB, YWHAE, YWHAG, YWHAQ, YWHAZ
